Gene lists read by software from the paper's tables and supplementary files (Rummagene). Names were converted to human gene symbols, whatever the organism studied; row order is not kept.

Genes (14): ACE, ADGRB3, AVPR2, CLEC4M, FUT1, FUT2, LRP1, SCARA5, ST3GAL4, STAB2, STX2, STXBP5, TC2N, UFM1
Column: v1.xml-Table_1-Gene

Paper: PMC7147242
